Source: Rummagene, which extracts columns of genes from supplementary tables. Genes are given as human symbols even where the study used another organism, and not in the table's order.

Genes (71): OTUD5, VCPIP1, USP25, USP30, YOD1, USP7, MYSM1, USP1, USP39, ATXN3, OTUD6A, USP42, USP22, UCHL1, USP6, USP43, USP26, USP4, PAN2, USP45, USP2, USPL1, USP8, OTUD6B, USP48, TNFAIP3, USP33, USP51, USP49, USP35, ATXN3L, JOSD2, OTUD7A, USP18, PRPF8, USP5, OTUD3, USP44, BRCC3, BAP1, OTUB1, USP29, UCHL3, USP37, USP20, USP28, MINDY1, USP21, UCHL5, USP12, STAMBPL1, USP27X, OTUB2, USP14, USP40, CYLD, OTUD1, USP11, USP15, JOSD1, USP17L2, STAMBP, PSMD7, USP36, USP38, OTUD4, USP10, USP16, OTUD7B, USP13, USP3
Column: 41418_2021_763_MOESM8_ESM.docx-0-DUB
Caption: of human DUBs with intracellular biomolecular condensates, we systematically surveyed the subcellular distribution of 7**1**  Supplementary Table 1

Paper: PMC8329168
